Gene lists read by software from the paper's tables and supplementary files (Rummagene). Names were converted to human gene symbols, whatever the organism studied; row order is not kept.

Genes (314): ZNF592, NOL6, CAP1, ANLN, GPATCH8, NEDD1, BASP1, DNTTIP2, BAG3, TCF12, MAP3K1, GAPVD1, CYBRD1, RBBP8, TAOK2, ICE1, PLCL2, TASOR, CLASP1, ZBTB21, ZYX, ADAM22, AHNAK, LMNA, RBMX, RELN, MAP3K2, CAMSAP3, TIAM2, EMSY, WDFY4, LIMK1, RRBP1, ARPC1A, KDM4B, ARHGAP45, RPL13, TMEM201, CCM2, RRP1B, SKAP2, CAMSAP2, APTX, BCL3, SPTBN1, R3HDM1, DOT1L, LSR, DEK, MYO9B, FOXP4, CIC, ZNF318, CNNM4, MTA2, RAPGEF1, MEF2C, DBN1, MAP3K3, HEXIM2, HIVEP3, ARHGEF11, EML4, MTMR1, INTS1, IRF4, MELK, MBP, SLX4, SPPL2B, ADAM9, UCKL1, ERCC6, ASAP1, KIF1C, AFAP1L2, CCR10, DAPK2, ZEB1, PLCG2, CEP135, AHCTF1, BRCA1, PPP3CB, ZC3HAV1L, RASA3, RPA2, EMD, BRPF1, CXCR4, FOXN3, CWC22, GLCCI1, CLK4, SPECC1, UBR4, PHKB, PHF6, CLINT1, GABPA, DIP2B, BRD1, CYTIP, CCDC82, CCND2, C12orf75, VPS8, AGAP2, ZNF608, KLC2, SRSF11, PABIR2, TRIM56, CCAR1, BCL7C, MKI67, PPHLN1, FYB1, MARK2, RAB8B, CEP170, CHAF1A, ZBTB7A, HIC1, PPIG, RANBP9, MATR3, LUZP1, ARHGAP27, ATRX, SAP30L, MDC1, WDR62, EHBP1L1, CFAP44, GTSE1, HLA-C, RUNX3, ETV6, KIAA1191, NDC1, LARP7, USP45, CYFIP1, IRF2BP2, TMEM94, SCAF11, POLR2B, SCAF1, TCOF1, SKIC2, ARFGEF2, ARID5A, KDM2B, ARMC1, SRRM2, JMJD1C, WDR26, FMNL2, CHD2, HMX3, IWS1, POLR1D, CENPC, SSRP1, LIMK2, ATAT1, HLA-A, SSH2, CHD3, CLIC6, RASAL3, RBBP6, CHAMP1, FAM120A, SRRM1, ANKHD1-EIF4EBP3, BCR, ASRGL1, UTP14A, TBC1D9B, WWC3, LIN54, WDR20, EPS15L1, ARHGAP31, BNIP3, SMARCC2, CDCA2, CLASP2, ABR, TBC1D4, LEMD2, NIN, EIF4ENIF1, ZMYM4, ANP32A, PEAK1, TRIM3, PHRF1, USP39, BAIAP2L1, CEP131, SFSWAP, SLC44A1, TEX2, VCPIP1, HDGFL2, SASH3, PRKCH, MAP1S, CDK13, SETX, TRPM7, TRIO, ARID1B, BCLAF1, SLAMF6, TNFRSF19, TRA2A, EPB41, SRRT, DENND4A, MBOAT7, DHX57, NFIC, DDX47, PELP1, ECT2, CCDC88B, HLA-B, AGAP3, AKAP13, TLK2, IFI16, SH3KBP1, RNF169, PAXBP1, LMO7, CBLL1, MAP7D1, BRWD3, MICAL1, SMARCC1, KTN1, ELP1, RPS3A, LRRC47, KIF21B, KIF21A, PRDM2, GCFC2, ZC3H13, KNL1, CLIP2, ZBED4, SYNE2, SMC1A, GPATCH2, AARS1, INPP5F, LMNB1, HIVEP2, DPYSL3, SUB1, SLC9A1, RB1CC1, SKP1, ZNF609, SLAIN2, TOP2B, RNF168, FANCD2, SLC20A2, HECW2, LRCH4, MYBBP1A, ARL6IP4, GTF3C1, PAG1, EIF3G, LARP1B, EVL, TJP2, TFEB, THRAP3, NOL9, HNRNPA1, PPFIBP2, SQSTM1, RESF1, HIRIP3, TP53INP1, PML, LCP1, CYSLTR1, TASOR2, HP1BP3, ITPRID2, VRK3, SIRT2, NECTIN1, TRA2B, RAB33A, E2F7, CDC42BPB, DENND5A, SON, ITGB1BP1, CADM1, ILF3, CTPS1, CWC25, INCENP
Column: mmc6.xlsx-Sheet1-Gene_names
Caption: Table S8. Putative CK2 target motifs found non-phosphorylated in the patient LCLs

Genes (522): CHAMP1, CD99, CLASP2, CSRP1, CLINT1, MBP, SLC44A1, GTF3C1, DNTTIP2, CALR, TASOR, NCBP3, PGAM1, EIF3G, SLTM, SMG6, HDAC7, PHRF1, FHOD3, MAP1S, PPIG, MINK1, NECTIN1, LIG1, MARK2, TBC1D4, TBC1D9B, MTMR1, TANC1, CD44, SPTBN1, APTX, ARPC1A, UCKL1, AGAP2, ARHGAP31, CLK4, IL16, RPL3, TFEB, PRKD2, TPX2, ZNF592, GRAMD1A, ARID1B, GPATCH8, KIF21B, RESF1, HLA-B, HLA-A, ZNF687, CEP135, RBBP8, RPS28, DENND4C, DENND4A, HMX3, GPATCH2L, USP39, TOP2B, PML, TMEM94, SLX4, DAPK2, ATG16L2, CDC42EP4, LRRC47, TNIK, FIP1L1, USP24, R3HDM1, RBBP6, USP20, MECP2, INCENP, MAPK3, MAP3K3, SCAF11, EXOC7, CYTIP, GTSE1, CBLL1, TIAM2, CEP131, RPS6KA4, ATRX, ANLN, SFSWAP, GRAP2, ZBTB38, OCLN, PPHLN1, ZBED4, AARS1, INTS1, GLCCI1, SLAIN1, WDR20, MAP3K7, STAG1, ILF3, SCRIB, SNX11, HP1BP3, ICE1, SETX, EP400, SP100, ZBTB7A, CCDC82, MARK3, CLIP2, KDM2B, SUB1, ERCC6, CDK13, RSF1, BLNK, SF3B1, TRIM3, MEF2C, IL10RB, PPFIBP2, ZRANB2, BNIP3, CWC22, NEK4, SPEN, CLTC, MYBBP1A, TEX2, UBE2O, LMO7, BTF3, PRKCH, HTT, SLAMF6, RRP1B, NIBAN1, MGRN1, PHACTR1, SSH2, DSN1, CXCR4, IWS1, PRDM2, ASH2L, EMSY, POLR1D, ARRB1, EML2, PEAK1, SHC1, PPFIBP1, PABIR2, CHEK1, POLR2B, RUNX3, TRIO, RNF168, UBR4, SRRT, CYFIP1, PHF6, UTP14A, PARD6B, IRF4, HJURP, ARID1A, OSBPL11, SMARCA2, RPL13, EPS15L1, TOM1L2, SKIC2, SLC35F6, CLASP1, MTA2, TNFRSF8, EHBP1L1, WEE1, HCK, GCFC2, SLAIN2, ARFGEF2, DBN1, MAP3K2, RREB1, TCF12, ASRGL1, OGFR, SKAP2, RAB33A, SPINDOC, HDAC4, ETV6, THRAP3, DENND5A, HMGA1, ATN1, SPPL2B, RBM14, HIVEP2, TMEM131, PSIP1, EZH2, SASH3, BCLAF1, MEAK7, PAG1, PLCG2, MKI67, GZF1, AFF4, ZNF622, CFAP44, MAP4K4, LRCH4, ATF2, EMD, DEK, GPRIN1, KNL1, ECT2, HDGFL2, ZEB1, MDC1, HBP1, GAPVD1, TDP1, DHX57, KLC2, CHD3, NCOA7, CDC42BPB, IFI16, BAG3, PPM1G, DBNL, PAXBP1, WWC3, PRRC2A, ELP1, PRPF38B, MBOAT7, RANBP2, MPHOSPH10, GIT2, MYO9B, VPS8, CCR10, SKP1, DDX47, SRRM2, KIF1C, DPYSL3, AGAP3, ARID3A, RNF169, WDFY4, BRD1, KIF21A, CCNK, HASPIN, LMNB1, SMARCC1, IRF2BP2, CNOT12, ZBTB21, RFX7, BCL3, RABGAP1L, ARHGAP17, LAS1L, SYNE2, MELK, KTN1, CD86, SIRT2, PSEN1, PIK3R6, GABPA, EVL, FMNL1, RASAL3, ZDHHC18, MAP4, PARP2, LEMD2, SLBP, E2F7, ZNF608, FOXK1, TAOK2, TMEM201, PRKACB, HPS5, HDAC9, SF3B2, HNRNPM, TNFRSF19, RRBP1, TLE3, HTATSF1, DOT1L, ANKRD12, SNX17, TICRR, SPECC1L, LSP1, EPB41, FRYL, KIAA1191, CEP170, BRCA1, C2CD5, BUD13, HLA-C, TLK2, TRIP12, ITPR1, SLC20A2, LARP7, ZYX, TNFAIP3, CCDC198, ARHGEF11, ANKRD17, TEPSIN, CYBRD1, PITPNM1, PPP3CB, POC5, RASA3, ZC3H14, CRTC2, G3BP2, ORC2, ATAD2, MLLT3, RAB8B, ZFPM1, CCND2, CDC20, ZMYM4, HIVEP1, FOXK2, RANBP9, TJP2, BASP1, ITPRID2, TCOF1, DOK3, FOXP4, FOXN3, CDYL, SRSF4, LYSMD2, SSRP1, ARID5A, PPP1R12C, CAMSAP3, BPTF, JMJD1C, ZC3HAV1L, RSBN1, VCPIP1, AMBRA1, HIVEP3, RASSF4, CDCA2, CACTIN, AFAP1L2, ANKHD1-EIF4EBP3, ATAT1, CYSLTR1, CIC, NDC1, CAP1, CD2BP2, SAP130, PRRT3, SMC1A, MICAL1, HNRNPA1, FYB1, ATRIP, AKAP13, CHD2, ANP32A, SMARCC2, ABR, SAFB2, TRIM56, NIN, ARHGAP45, RRP8, ADAM9, MAST3, LMNA, HIRIP3, WDR62, LCP2, VIRMA, DIP2B, TRA2B, SRRM1, TAB1, ADAM22, MAP7D1, WDR26, BRPF1, NFIC, CTPS1, SQSTM1, RB1CC1, ZNF609, AHNAK, NEDD1, ZCCHC8, BRWD3, SAP30L, BORA, CKAP5, EIF4ENIF1, PPFIA1, USP45, ASAP1, SON, CLIC6, ARHGAP27, HECW2, TMC8, RELN, TCF20, CWC25, CAMSAP2, TRPM7, PARN, OXSR1, EML4, BAIAP2L1, FAM120A, KLC4, LIMK1, CCDC88B, CCM2, GPATCH2, RBMX, AKAP11, RGS14, NOL9, LARP1B, PRAG1, TASOR2, ZC3H13, LIN54, TRA2A, LSR, YEATS2, NOL6, ITGB1BP1, CHAF1A, CENPC, ICAM1, TP53INP1, CCAR1, SRSF11, FAM53B, SPECC1, S1PR4, PFKL, ZNF318, CCDC86, MAP3K1, PCBP2, BCR, CADM1, MARVELD2, WDHD1, PLCL2, SYMPK, HIC1, NFATC2, CAD, MED13L, CEP250, PHKB, FANCD2, SUSD3, CBX8, BCLAF3, INPP5F, MATR3, LUZP1, CNNM4, LIMK2, C12orf75, ZFYVE19, PHKA2, HEXIM2, SCAF1, SLC9A1, BCL7C, SH3KBP1, FMNL2, VRK3, SH2D3C, POGZ, GPSM3, PELP1, SMC4, ARL6IP4, ANK2, LCP1, RPS3A, ARMC1, RAB8A, RAPGEF1, KDM4B, RPA2, AHCTF1
Column: mmc4.xlsx-Sheet1-Gene_names
Caption: Table S6. List of nonphosphorylated motifs observed in patient LCLs

Genes (339): TP53BP1, LENG8, APBA3, NUCKS1, HLA-A, FNBP4, PRKCD, DOCK8, KDM5A, ANP32A, BNIP3L, IFI16, ZNF395, USF2, PHB1, TSLIG2, RALGPS2, OSBPL3, ARPC1B, IKBKG, ARFGEF1, ATF7IP, MFF, TRRAP, EPS15L1, ARID3A, MIER1, SAXO6, PRKCB, CLASP2, ATN1, LRRK2, DNM2, OXTR, MYBBP1A, PPIL1, RNF213, MAP1B, ZC3H4, ROCK1, CD274, DYNC1LI1, SAFB, EMD, GAS7, WASHC2C, ISL2, TMPO, HSP90B1, SGTA, SPEG, NASP, SUN2, MBP, TMEM245, SAP130, MDN1, MYO9A, TRA2A, SCAND3, CXXC1, ANKRD12, JMJD1C, GTF2F2, SYNRG, RERE, HNF1B, SNX17, SLAIN2, MADD, LARP1, SRCAP, MKI67, VIRMA, SRSF1, PHF11, TBC1D10B, PCNX3, SH2B2, IFNAR1, PNKP, ABTB2, HSD17B13, ATP5F1B, CDK14, FERMT3, RAPGEF1, HMCES, RABGGTA, FRYL, SIM1, LRWD1, CCDC61, ZC3H12C, SRRM2, HLCS, APOB, RYBP, CD79B, FBXO41, PCF11, ZNF638, ZMYND8, WRNIP1, NUP98, PRRC2A, NAB1, ARPC5, NSD1, HELZ2, NAA38, LMNA, SRPRA, BCLAF1, UTP3, NEK1, ITGA1, CCT8, RCSD1, STRN, GAS2, VPS50, MPHOSPH8, ENDOD1, ZNF516, ISG15, SP140, ARGLU1, ZNF532, SRSF4, BORCS5, ASXL2, TMEM230, PRICKLE1, LIG1, C1orf174, BIN1, C2CD5, COG3, HCFC1, CLK3, AKAP13, DENND4A, NFKB2, TCF20, CCDC88C, ATRX, NCOR1, RAPGEF6, PABIR2, NOSIP, BIN2, CENPC, IRF2BPL, HNRNPA2B1, ESF1, EIF3B, POM121C, UNC93B1, DCK, WARS1, GLCCI1, CENPT, ZNF318, AQP5, ANOS1, BLNK, SLC9A7, TBC1D5, POU2F2, GNL1, FN1, THRAP3, CERS2, NXPH1, EIF2AK3, NUP133, ZC3HAV1, TFDP2, CIC, DDX24, TREX1, PCYT1A, CCNL2, TRIP10, PML, HNRNPA1, IFIT3, SRSF11, BORCS8-MEF2B, PTEN, MIA3, SON, SPINK5, HDAC1, RBMX, BICD2, TXLNG, CDK9, PXN, PPP1R18, WDR20, LARP7, ZNF337, MAST2, MRTFA, EHBP1, OSBP, SNRPD2, TJP1, BRAP, SNX2, CIZ1, LIN37, ZNF639, GTF2I, PARP10, RB1, SNIP1, SPEN, CEP135, TMEM33, HLA-E, HIVEP3, MIA2, YEATS2, SART3, ARID5A, PARG, NCOR2, STK4, DKC1, RGPD1, OTUD4, ZC3H18, ZFP36, HMG20A, MKNK1, AKAP11, EIF4B, SRSF7, FNDC3A, CAMK2D, IRAG2, SCAF1, ARHGEF2, MECP2, PLIN3, FCHO1, PCBP2, PRP4K, EXOC1, SYNE1, BUD13, ARHGEF1, PSTPIP1, HNRNPM, ZNF592, PPFIBP2, ILF3, TNFAIP3, RAB8A, H1-5, BRPF3, CHKB, RNH1, KIDINS220, OBI1, EEF2K, NFKB1, BTK, GRAMD1B, USP24, FLII, PRKAA1, SCAF11, CCM2, SIPA1L1, THEMIS2, TBC1D10A, SRSF2, RPS6KA1, RASA4B, AHNAK, SHROOM1, ASAP1, RBM34, HUWE1, DOCK7, PRKD2, ITIH2, RFC3, PAK1, PRRC2C, PRDM1, TOX2, RNF10, RTKN, MYH10, EPS15, UBAP2L, RPS6, EPB41, EGLN1, PDS5B, ARHGAP45, SP100, KMT2D, HEXIM2, SRRM1, EPN2, MSL1, IWS1, RBBP6, TNIK, ZNF226, SEC16A, SMARCC2, MAST3, PHF8, CREB1, CCDC88A, PPP1R35, VASP, PIKFYVE, ERF, SACK1H, MEPCE, SPECC1, SASH3, ZDHHC5, TGS1, ICE1, COPE, MYO18A, MCM2, GRIPAP1, GMDS, RBMX2
Column: mmc5.xlsx-Sheet1-Gene_names
Caption: Table S7. List of hyper-phosphorylated motifs observed in patient LCLs

Genes (982): PTPN22, NUP98, PCNX3, NSD1, NEK4, RPS3A, OTUD4, ANP32B, CTTN, CHAF1A, IPCEF1, HMGA1, DOK3, PTGES3, HLA-B, PRKAA1, MEAK7, EEF2K, HIRIP3, KLC4, TPX2, ATP11C, MARVELD2, PPP1R18, KIF1C, CERS2, RASAL3, CEP135, HLA-A, AFF4, UTP3, LRRK2, BIVM-ERCC5, DYNC1LI1, TPMT, PABIR2, NCOR2, NFATC2, PCBP2, PRPF38B, LIMK2, CSTF3, SPTBN1, RB1CC1, UBAP2L, ANLN, ARHGEF11, MYH10, VASP, SMARCD2, CAMSAP3, PDS5B, ZNF622, MAP4K4, GABPA, SKA3, ARHGAP6, LARP7, CDC20, BUD13, CPEB4, GMDS, WASHC2C, PRP4K, BRCA1, IFNAR1, TRA2B, PFKL, ATAT1, SP4, CHD3, ABI1, CFAP44, SH2B2, OSTF1, GTF2F2, SKAP2, EML4, GZF1, HNRNPA2B1, FAM120A, CYFIP1, TJP1, THRAP3, CLK3, HMX3, BTK, HLCS, PAK1, ATAD2, SAFB, RB1, EIF3G, ARFGEF2, TBC1D10A, MPHOSPH10, GIT2, PHF11, DICER1, SLC9A1, OGFR, ANP32A, AGAP2, MAP3K1, CCDC88A, BNIP3, SYMPK, ADRM1, ALDOA, EIF3J, CCR10, KSR1, DDX47, LCP1, PAG1, ZNF638, GLCCI1, IVNS1ABP, LRCH4, ARHGEF2, UBR5, IFIT3, CYTIP, DOCK8, RBM34, EZH2, ZFPM1, STAU1, TOM1L2, CD86, TLE3, RBMX, TMC8, BNIP3L, ZNF639, HLA-C, BRPF1, CHEK1, CCNK, TRA2A, C12orf43, CENPC, TRIM56, NFIC, EML2, CDK14, TRIM3, DSN1, MTCL2, PITPNM1, CENPT, TOX2, REPS1, BRD1, CD99, MLLT3, SKIC2, LIG1, DCK, TASOR, LMO7, DNTTIP2, TMEM201, ACSS2, FOXO1, COG3, SSH2, MAP3K7, TGS1, SNIP1, ZFYVE19, E2F7, ANKRD17, MGRN1, BCL3, PHKA2, SMG6, HTT, PHF8, STRN, IL16, ARFGAP1, ADAM22, CBX8, HUWE1, COPE, NCAPD3, S1PR4, STK4, UBE4B, SF3B2, CALR, SAAL1, PHRF1, TRIP12, UNC93B1, AMBRA1, ZC3HAV1, PCYT1A, ECT2, PSIP1, TBC1D4, NCF4, RRP36, PRPF6, ARHGEF7, LRWD1, ZDHHC18, CNNM4, MACF1, TASOR2, SNUPN, MARK3, RABL6, ZNF516, RREB1, FCHO1, CLINT1, SCRIB, CDK9, USP45, SYNE1, PRDM2, NKTR, APOB, EVL, PRICKLE1, EPS15L1, KNOP1, RIPOR2, RNF213, PLEKHO1, PRKD2, RAB11FIP1, DHX57, CEP131, ARID4B, SRCAP, MARCKS, PSMA5, PEAK1, SEMA4B, GCFC2, C2CD5, APBA3, RTKN, ZNF687, ARID1A, NCBP3, MAST3, SIPA1, CIC, ARGLU1, TNIK, VCPIP1, DOT1L, KAT7, ATRIP, LUZP1, ATF2, SMC3, LAS1L, CDC42EP3, TBC1D31, LMNA, LSP1, CEP250, EPN2, ITGB1BP1, HDAC4, ACACA, ARHGAP17, GPSM3, MBOAT7, ZBTB7A, ADD1, FAM114A2, UCKL1, INPP5D, EMSY, RBM12, RPL3, DBN1, TBC1D5, KMT2D, TOR1AIP1, PLCG2, DLGAP5, PIK3R1, ZNF395, RELN, ABR, MIA2, NCOR1, TIAM2, H1-5, HSP90B1, SP140, CAD, VIRMA, SKP1, PHB1, ILF3, TPR, BICD2, CLK4, BET1L, TBC1D1, MAP1B, KIF21A, CD44, BASP1, PLEC, HNRNPA1, PARD3, CAMSAP2, RPA2, PPM1G, ISCU, RYBP, UBE2O, SMARCC1, ZNF655, BORCS8-MEF2B, SLAMF6, ELP1, MED13L, HIVEP2, GTSE1, U2SURP, DPYSL2, RPS6KA4, NUCKS1, PARP10, CLIP2, ARHGAP12, PALM2AKAP2, IRAG2, RBBP6, JADE3, ZFP36, TRAFD1, STAG1, FOXK1, TMEM94, HDAC7, EIF3B, NCBP1, INCENP, PAK1IP1, SF3B1, COG1, EHBP1L1, DAPK2, SNX2, CHD2, SCAND3, ARPC5, TNIP1, ATRX, PXN, VPS4A, MICAL1, HDAC9, ATN1, NCF2, SEC22B, IWS1, DDX24, RRAGC, PARP2, MAST2, MAPK3, KDM2B, PAK2, MS4A1, ANOS1, RFC3, OBI1, BORCS5, CD79B, GRAP2, SUB1, RERE, RALGPS2, DEK, IRF4, RRP8, EIF4ENIF1, SON, RSBN1, RPRD2, MTMR1, PRKCB, PCF11, USP39, PIGR, TNFAIP3, SGTB, RCOR1, DNM2, SETX, ESF1, MAP4, CEP170, ITGA1, MADD, OXTR, POLR2B, NCOA7, RRBP1, CCDC88C, SYNE2, CCDC82, EGLN1, FLII, HSD17B13, DENND5A, ZMYND8, INPP5F, PRDM1, UBR4, WDR20, NUCLEOLIN, HDAC1, ZNF318, PELP1, DPM1, PGRMC1, CWC25, BCL7C, FOXP4, SART3, MAP7D1, SRSF4, MELK, BIN1, RFX7, ANKS1A, ARMC1, ZMYM4, MTA1, RBM14, MFSD6, DDX41, TEPSIN, ADAM9, MCM2, PPFIBP1, FAF1, ARFGEF1, MKNK1, SYNRG, C1orf174, HIC1, TCF20, JMJD1C, ASRGL1, PPFIBP2, SRSF1, ICAM1, ISL2, ARHGAP15, ZEB1, NAB1, CLASP1, CD2BP2, CKAP5, INTS1, ZC3HAV1L, BPTF, SCAF1, FNDC3A, ZNF532, HIVEP1, ABTB2, PTK2B, MAP3K3, HMCES, ZBTB38, HJURP, SMARCA5, PPIP5K2, PRRC2C, TMEM245, IFI16, OCLN, ZC3H12C, SMC4, HECTD4, AHNAK, MPP1, TREX1, WRNIP1, LIME1, USP20, TP53BP1, SPECC1L, UTP14A, MEF2B, NIN, EXOC1, BIN2, RUNX3, FOXK2, TXLNG, FIP1L1, AARS1, ATP5F1B, GRAMD1B, GAPVD1, ARRB1, SRRM1, CCM2, MRTFA, EMD, MAP3K2, GPRIN1, SLC44A1, MINK1, STX7, MFF, SASH3, HCK, MEF2C, RNF10, TRPM7, PPP1R16B, PIKFYVE, SPINDOC, RIPK3, EPB41, FMNL1, HCFC1, FMNL2, IKBKG, SLC66A2, CXCR4, PPHLN1, HDGFL2, BTF3, TRRAP, CCDC69, TMPO, NECTIN1, CTPS1, KDM4B, SCAF11, SIPA1L1, CD69, AFAP1L2, ZNF592, MARK2, TNFRSF8, POC5, GPATCH2L, WDFY4, RBMX2, BORA, SAXO6, TRIO, NOP2, MECP2, ANKRD54, PAXBP1, ENDOD1, GAS2, MYO9B, CREB1, WARS1, CAPZB, CCDC61, DPYSL3, PLIN3, AKAP13, NOL9, CCDC86, TAB1, FAM53B, MDN1, EP400, SP100, CSRP1, RIF1, KRI1, CARD11, PNISR, FYB1, RANBP9, LIN37, DOCK10, ANK2, PSTPIP1, STMN1, SMARCA2, IL10RB, CYSLTR1, HIVEP3, RNH1, MPHOSPH8, MSL1, KNL1, ASAP1, TNFRSF19, CRTC2, LIMK1, MAP1S, ETV6, AHCTF1, YEATS2, NOSIP, RABGAP1L, NFKB2, SLC9A7, CCDC198, PHACTR1, CCT8, PLCL2, RABGGTA, HLA-E, TMEM131, LARP1B, PARD6B, POLR1D, TAOK2, KLC2, NAA38, FN1, TJP2, PPIG, ASMTL, MDC1, SMARCC2, MUS81, CAP1, CHERP, MIA3, SRSF7, SAP130, DENND4C, TP53INP1, FHOD3, TRIP10, NFKB1, LENG8, PLEK, TEX2, HECW2, SNX11, ZCCHC8, PRRT3, BCLAF3, MYO18A, HPS5, CIZ1, PRAG1, ANKRD12, GCSAM, SPECC1, CD274, EHBP1, CCNL2, ATP2A2, SRSF6, NOL6, SACK1H, ORC2, IRF2BP2, ACIN1, BCR, PLEKHF2, NUP133, USF2, FBXO41, PSEN1, OSBPL3, CYBRD1, RRP1B, HP1BP3, SLX4, RPL13, ZC3H13, OSBP, WDHD1, SLAIN1, SRSF8, LCK, ATG16L2, HBP1, KIF23, ARHGAP27, RGPD1, LEMD2, TBC1D10B, G3BP2, GPR183, PPP1R12C, ZBED4, ZNF226, HSPBP1, POGZ, NASP, EIF4G1, DTX3L, ROCK1, ARPC1A, SAP30L, RAB8A, RAF1, SRRT, WEE1, ASXL2, SLC35F6, RASA4B, MTA2, LIN54, TCOF1, ICE1, ISG15, STAT3, ZNF609, ANAPC2, SSH1, TMEM33, MEPCE, MBP, PARG, MICALL1, TFDP2, METTL14, CHAMP1, SLAIN2, RAB8B, RCSD1, PPP3CB, SPEN, HMG20A, SQSTM1, RPS28, TRAF1, EXOC7, SSRP1, DIP2B, CDK13, OAS2, LRRC47, WDR62, SEC16A, CBX1, MLLT1, SRSF11, SMARCA4, PGAM1, ARID5A, SYTL1, PRKCH, RPS6, SNX17, GPATCH2, EIF2AK3, FOXN3, SNRPD2, MIER1, ARID3A, SPPL2B, CELF1, TESPA1, LCP2, CDYL, ZBTB21, RANBP2, SRSF2, NIBAN1, KIF21B, ANKHD1-EIF4EBP3, RANBP10, JUNB, BAG3, ITPRID2, PPIL1, ZNF608, CADM1, TDP1, SRPRA, GRIPAP1, ZYX, SH3BP1, CCAR1, CDC42EP4, MYO18B, FNBP4, LDB1, HABP4, GTF2I, ARID1B, RAB3GAP1, TOPBP1, ASH2L, ARPC1B, ATP7A, CLIP1, RAD18, NXPH1, CHKB, GRAMD1A, GPATCH8, SLTM, PML, CNOT12, PDHA1, R3HDM1, TOP2B, THEMIS2, LYSMD2, MKI67, RUBCN, SUDS3, ITPKB, CXXC1, APTX, TCF12, VPS8, TMEM51, LARP1, PIK3R6, TAOK3, SP1, ABL1, GTF3C1, VRK3, SMC1A, ITIH2, KTN1, RESF1, TANC1, STT3B, ARHGAP45, TMEM230, PEA15, FERMT3, BRAP, TRAPPC10, RASSF4, ZRANB2, PARN, IQSEC1, PPP1R35, SH2D3C, ARHGAP25, TFEB, BRPF3, NAA10, ATF7IP, RPS6KA1, PHF6, CCND2, LEMD3, OSBPL11, ITPR1, SPEG, CTU2, EPB41L2, SIM1, ERF, AKAP11, C12orf75, SAFB2, ZDHHC5, CCDC88B, PRKCD, AQP5, SHROOM1, ARL6IP4, USP24, LMNB1, FRYL, HNF1B, CACTIN, CDCA2, SUSD3, PDAP1, PHKB, MYO9A, DENND4A, SLC35B2, ARHGAP31, MATR3, GTF2F1, PTEN, HEXIM2, TLK2, GNL1, TBC1D9B, IRF2BPL, WWC3, NCKAP5L, RALGAPB, CLIC6, CLASP2, FANCD2, HELZ2, RAPGEF1, PRRC2A, SLC20A2, BAIAP2L1, ABCC1, UTP20, SIRT2, SUN2, PRKACB, BCLAF1, KDM5A, AGAP3, CLTC, SHC1, RNF168, NIPBL, SH3KBP1, RBBP8, ARHGEF18, SERBP1, CWC22, SLBP, CAMK2D, SRRM2, RAPGEF6, PPFIA1, N4BP1, NDC1, RNF169, RASA3, ZC3H18, KIAA1191, EEF1D, HASPIN, DOCK7, CBLL1, TICRR, ARHGEF1, BRWD3, PNKP, RGS14, FLNA, MEF2A, IGF2R, SPINK5, WNK1, PLEKHO2, TRPV2, ATG4B, TSLIG2, ZNF337, MYBBP1A, NSMCE3, WDR26, CDC42BPB, EIF4B, HTATSF1, RAB33A, KIDINS220, DKC1, PDE8A, DMD, DDX3X, ZC3H14, VPS50, NEDD1, SGTA, POM121C, EPS15, ZC3H4, GAS7, NEK1, ERCC6, HNRNPM, RSF1, LSR, OXSR1, SFSWAP, POU2F2, DBNL, BLNK
Column: mmc3.xlsx-Sheet1-Unnamed_1
Caption: Table S5. List of phosphoproteome found in wild-type and patient LCLs

Paper: PMC9092267 (part 3 of 3)
